Source: Rummagene, which extracts columns of genes from supplementary tables. Genes are given as human symbols even where the study used another organism, and not in the table's order.

Genes (24): ABL1 BAG4 BCL2L1 BCL2L11 BNIP3 BTK CCL2 CDKN2A CLCF1 CTSB ERCC2 GCLC GDNF HMGB1 IFT57 IKBKG KRT18 NOTCH2 PRKCA PSEN1 PTEN SEMA4D SH3GLB1 TMX1
Column: v1.xml-Table_2-CNA

Genes (23): AIFM1 BCL2L10 BIK BTG1 CD74 CDK1 DCC DYRK2 FAS FOXL2 HRK IGF1R IKBIP MAPK1 PROK2 PRUNE2 RPS3A RUNX3 SFRP1 STK4 TNFRSF10D TXNDC5 XIAP
Column: v1.xml-Table_2-CNA_1

Paper: PMC5577010
